Paper: PMC12139432
Source: Rummagene, which extracts columns of genes from supplementary tables. Genes are given as human symbols even where the study used another organism, and not in the table's order.

Column: mmc1.docx-5-Unnamed_0
Genes (7): DRP2, MAP3K15, AFF2, CACNA1F, DCX, NONO, FRMPD3

Column: mmc1.docx-7-Unnamed_0
Genes (13): NRBP1, CECR2, LARP1, KMT2D, MAST4, EOMES, FOXN4, MEGF8, MYH7, ABCF1, MYRF, CYFIP1, CHD7

Column: mmc2.xlsx-Supplementary_Table_6-Unnamed_3; mmc2.xlsx-Supplementary_Table_6-Unnamed_4
Genes (73): MORC4, XPNPEP2, DCX, MXRA5, SMARCA1, PAGE5, BRWD3, PGK1, IGSF1, MAP3K15, TBC1D8B, USP26, ADGRG4, GRIA3, DRP2, SLC16A2, VEGFD, GRPR, BCORL1, RTL3, RAB9B, PRDX4, ATP7A, ARSF, SYTL5, DMD, ZIC3, HS6ST2, NONO, TENM1, ITIH6, HUWE1, MTMR1, CNGA2, ELF4, AFF2, PQBP1, NALF2, GABRQ, XKRX, ZNF185, DIPK2B, ACE2, WNK3, CENPI, RLIM, FTSJ1, SERPINA7, TMEM31, FGD1, FRMD7, GK, LUZP4, FAM47C, ERCC6L, PCDH11X, FRMPD3, LONRF3, COL4A5, RRAGB, MAOB, FLNA, CACNA1F, PLXNB3, ARAF, RTL5, ARHGAP6, NAP1L2, NXF3, MAGED1, ZNF275, MID2, WDR44

Column: mmc3.xlsx-Supplementary_Table_7-Unnamed_3
Genes (65): COL6A5, KIF6, SLC26A4, HTR1A, DOP1B, ABCA3, LIG3, XIRP2, VTN, MYH13, NARF, SPIRE2, PI4KB, PYGB, NOM1, SAP18, DYNC2H1, RYR3, FAT3, CAND2, ZNF142, BBS12, KIF24, SCN5A, OR51E2, TMTC2, SBF2, DGCR6, PARVB, MLH1, PCDHA8, SEC24D, OBSCN, DNAH11, PARD3, PIGN, PCCA, WHRN, DNAH5, DMXL2, RBM23, AOX1, AP4M1, ATP8B3, CFAP43, P3H1, TMEM260, FAM181A, DTHD1, PRG4, NID1, ACAN, EIF4G3, CSPG4, MYO18B, SIX5, DNAH9, SPEN, POFUT1, MYH1, MAGI3, CSMD3, MYO7A, MYL6B, CKB

Column: mmc3.xlsx-Supplementary_Table_7-Unnamed_4
Genes (72): SBF2, CSPG4, TMEM260, WHRN, SPEN, DNAH5, TMTC2, PIGN, PARD3, NID1, KIF24, PCDHA8, ENKUR, PCCA, AOX1, DYNC2H1, RBM23, SIX5, MYH13, ZNF142, RYR3, HTR1A, OR51E2, NOM1, FAT3, EIF4G3, CSMD3, DMXL2, ABCA3, ANK1, OBSCN, PRG4, FAM181A, SLC26A4, DTHD1, MAGI3, PI4KB, KIF6, DOP1B, WDFY3, P3H1, AP4M1, DNAH11, PLD1, PARVB, CFAP43, MYL6B, POFUT1, ACAN, XIRP2, SPIRE2, PYGB, MYH1, BBS12, NME7, SCN5A, MYO18B, SEC24D, IQGAP3, CAND2, MYO7A, LIG3, NARF, DGCR6, MLH1, SAP18, CKB, ENPP1, VTN, ATP8B3, COL6A5, DNAH9

Column: mmc4.xlsx-Supplementary_Table_9-Unnamed_3; mmc4.xlsx-Supplementary_Table_9-Unnamed_4
Genes (295): MCM3AP, SGK1, MYD88, TMOD1, COQ4, OR1L8, SELENBP1, BLTP1, CNTRL, SRPX2, CEP170B, FHOD3, ZNF407, PTPRZ1, RASGRF1, AIFM3, EHMT2, PIM1, FAM135B, SMARCC2, CECR2, LAG3, CTNNB1, ADA2, KIDINS220, SPEF2, SERPINB10, DOCK9, ADAMTS9, ABCC10, RELN, ACSL5, FADS6, RASIP1, INTS5, CSMD1, BAG5, TAB2, MYF6, B3GNT2, PRRC2B, PLXNA2, SYNE2, KMT5C, PDGFA, TULP4, PANK4, NRIP3, ZMIZ1, TMEM184A, POGZ, OSBPL6, POLG, MUC15, SFI1, PELP1, EPHB2, CD247, BOC, FOXO1, AKAP8, RASAL1, WDR62, INSC, GRID2, ANKRD33B, CENATAC, POLR3A, SMURF2, RLF, PRDM16, TFAP2C, MYO9B, CDK8, ANKIB1, SV2A, CCDC14, KCNT1, UBXN1, RPS6KA4, ZC3H6, ABL1, FOXN4, NKX2-5, NBAS, FTCD, KIAA0825, ZNF467, PHLPP1, SLC26A4, ARFIP2, SEPTIN11, MED13L, HMGXB4, PHC3, PRSS55, POLQ, MAGEB16, STAG1, MEMO1, COL9A1, FOXA3, ZNF343, RBMXL3, MBD6, RAB4A, CUL2, GLRX5, BCL2L10, CHD7, MAD1L1, LATS2, TTBK2, ARID2, FH, MAP3K3, MPZL2, UFC1, ITPR1, MAP3K10, MYRF, CARD10, USE1, SH3PXD2A, TBC1D25, ATG4C, HHATL, TNPO2, PGAP3, PCMTD1, AK7, GON4L, MMACHC, KMT2D, SZT2, USP6NL, AP5B1, HSPG2, NSD1, TGFB3, ABTB2, FAM110A, UBR4, OBI1, C20orf96, TMEM44, DNAAF2, KCNJ16, FCHSD1, IFI30, ITPKC, SLC5A11, HCFC2, SETD2, ARHGAP27, MYRFL, MYOCD, MEGF8, KCNG4, CYFIP1, STON1, PTPRN, TGFB2, PKD1L2, NBEAL2, PRR12, GREB1L, GLI2, DCST2, GLO1, EFTUD2, RBM4B, ATP2C2, MTA1, ADAP1, RABEP1, AFDN, OSBPL9, USF3, GNAI3, SMARCA5, CCAR2, ABCF1, ATP13A2, REPIN1, KNDC1, FRAS1, MASP2, PTPN5, SIAH3, PTPN11, COL4A1, IMPG1, SPTB, KDM3A, CNST, SGPP1, ANKRD28, PROK1, PPIP5K2, LDHC, CHPF2, DIABLO, MYO1E, EOMES, SCD, RRAGB, CHD8, BMP10, MAPK11, GNB2, RHBDL3, XIRP2, ARHGEF15, PRMT3, PTGS1, TRPC7, PHYHIP, MOBP, TRPM1, FANCA, HOXA13, PRKCZ, CSNK1E, SAMD9L, WNT2, NRIP2, TECTA, ATR, TFAM, ACOT8, G6PD, IFFO1, GNG10, HTR3A, PYHIN1, RORC, SH2B3, ZBTB40, HELQ, TMEM126A, SAP130, GRM5, MPV17L, TNFAIP6, KMT2A, NEDD9, SMAD6, MAST4, FLI1, NAV2, PCDHGB7, CELSR2, TMEM266, F5, HEPH, TMX3, NRBP1, TATDN2, SCN9A, PLXNA1, GASK1B, FGF10, KDM1A, SRCAP, THY1, NALCN, ABCA5, PIAS4, HAPLN1, MYO15A, FIBCD1, MYH7, ADPRHL1, EZH1, LARP1, FUBP1, MRPS34, FAAH, PAPSS2, HCN4, ANKRD11, COL1A1, MAK, USP35, TBCD, AOC2, DSCAM, NEDD4L, CHD4, VCPIP1, NOP14, ERICH2, NRGN, DAG1
